Paper: PMC13714156
Gene lists read by software from the paper's tables and supplementary files (Rummagene). Names were converted to human gene symbols, whatever the organism studied; row order is not kept.

Column: 428_2026_4406_MOESM1_ESM.docx-0-antigen
Genes (12): BAP1, BCL2, INSM1, ISL1, KIT, KRT7, NCAM1, POU2F3, POU4F3, RB1, SOX2, SOX9
